Paper: PMC8433134 (part 6 of 7)
Gene lists read by software from the paper's tables and supplementary files (Rummagene). Names were converted to human gene symbols, whatever the organism studied; row order is not kept.

Column: 41598_2021_97319_MOESM15_ESM.xlsx-miranda_output-Unnamed_7
Caption: biological connection between mb-modules and non-preserved Rb-modules, the target prediction was performed (Supplementary File **S15**)  Supplementary File S15
Genes (546): MSTN, TAT, NUDT1, NKPD1, B3GNT3, SHMT1, SPATA33, SYBU, TMEM102, TSC22D1, TSPAN7, SLC20A2, MTMR11, SPC24, DRC10, PRR3, CYP39A1, ANKRD65, MSX1, BRME1, TMEM151B, F11R, LYRM9, IQCC, DPYSL3, ANP32E, TRAPPC2, ZCCHC3, SRPK3, ATP2A1, DAPP1, PTCH2, KCNMA1, ID1, BLOC1S6, GNG10, RSPH9, CELSR2, HOXB8, THOP1, ENO4, SERTAD2, SPDEF, ANKRD54, IGSF11, ALAD, CELF6, LPCAT4, SLC6A1, MAPK15, QTMAN, MACROH2A2, PDXP, RASEF, DIPK2A, CALM3, DRC1, NECAB3, SLC35A1, RNFT2, SRPX, SEC14L4, APBB1, SLC1A1, DIPK1B, SLC7A10, GLRB, MYO5C, ATP1B2, RADX, SCN2A, PTGR2, PRC1, DVL2, GRB7, TPPP3, ADAMTS12, HOMER1, PHGDH, SERPINA5, FPGT, RGS6, COMMD10, SLC25A12, PTCH1, TP73, FHAD1, GCSH, CNTNAP4, NXNL2, EXTL1, PLA2G3, KIAA2012, OGN, SREBF2, AP3M2, CFAP157, TUBB4B, DYNC1I1, ANKRD10, PSAT1, CFAP119, CLEC11A, ERP29, ERICH2, GSTM3, SLC22A3, MSMO1, ARHGDIG, METTL15, DZANK1, ARHGEF15, NFATC4, TAMM41, OSR1, DBI, DTYMK, LSS, CLIC1, MCC, SCARA5, ATP2A3, KCNMB2, IFT46, CCDC89, TRAPPC6A, KDF1, FANK1, ADAM15, SLC6A20, S100B, SPACA9, TP53I11, GSTM1, STARD10, CAPN10, OSR2, ORMDL3, DHRS13, MARVELD1, CCDC157, TMEM163, RBBP8NL, CCNF, FOXA2, TM7SF2, NEK11, SCN1B, FAM234A, SEC62, CUEDC1, SOBP, PRRG1, PRMT2, GRIK1, CRYBG2, TRPM4, SOX17, NSG1, GTPBP1, TRIM2, CFAP126, NACC1, TTLL9, LRAT, GSTA4, CBX8, PKP2, BCAS4, DACT2, KCNJ8, IHH, CCDC188, TMEM35A, FUT1, TMEM150C, RNF43, SMIM10, CKB, ANP32A, CBX6, ROR2, ARMC9, ESR2, HIF3A, NTF3, TMEM266, KANK2, STAT5B, CYP4B1, TPST1, HEPACAM, ARL4D, C1QL1, AFAP1L1, SLX4IP, GOLPH3L, CRY1, CDHR3, SC5D, SMIM5, GALNT16, JAG2, CERS4, SPATA6L, CCDC39, DNAAF11, CYB561, PRDX6, SORBS2, CHRND, NPM3, CACNA2D2, RECK, C1QBP, TTLL10, CAPN5, LRRC23, MAP1A, RUVBL2, CRCP, PPM1K, LNX2, ZMYND12, LYNX1, JAKMIP2, OVOL1, MPZL3, SLC25A13, NPY, TDRKH, RSPH1, DNAAF19, ATP5MC1, GPT2, RNF180, CFAP57, PAX2, DNAH7, VWA7, AQP4, FNTB, IGF2, PRSS35, ACSM1, CAPSL, CHN1, POLR1C, PHKA1, B9D2, ST7, NXN, MCOLN3, MISP3, CCDC3, RNF144B, DOLPP1, PHYH, GBP4, AGRN, SCN2B, HOXB4, NOTCH3, TMTC2, RIBC1, EPHX2, NPTXR, ADGRB2, CHRDL1, PLAC9, ITPRID2, DHCR7, DPF1, RASSF7, NEFH, CCDC40, ITPR2, DNMBP, WWP2, TKFC, GASK1B, DIPK1C, GCAT, MCRS1, LRATD1, TRMT112, CFAP77, ROBO1, HSD11B2, ARMC2, FAM171B, DLX6, RMI2, RFC2, AIFM3, ISOC2, PPP1R1B, ZNF423, TMSB4X, SLC35F3, SH3BGRL2, DHDH, ODAD3, CLXN, NDN, ADCY5, GSTT4, PBX3, SVOP, TESK2, ECH1, DNAI4, TMEM88, ABHD1, SLC19A1, CRYM, SAMD15, THSD1, HPCAL4, STRA6, ZHX1, TADA1, NR0B1, SH2D3A, THEM6, ENTPD3, SERPINB6, CETN2, GPHN, FAM117A, GINS3, GRTP1, FAM169A, MNS1, CBS, SLC6A16, STARD7, FAM13A, DCUN1D2, DNAJB13, TPSB2, CCDC180, CDK18, NFIA, SCRN1, ABCD3, CACNB1, VPS9D1, ANKRD66, RAB36, SNU13, ZFAND4, IFT70A, MMP16, CORO2B, DNAI2, PENK, RPA3, PRDM6, DCAKD, GNAO1, CDC42EP4, MPZ, ACOT2, DMGDH, PI15, GNG3, STYK1, CFAP184, POLR1H, TBXA2R, MFSD6L, BRAT1, MTHFD2L, CACNA1G, RTN4RL1, MVD, ENPP1, ABCB9, COPZ2, GLI3, TBX6, GUCY1B1, MCOLN2, SPAG1, SLC60A1, CFAP410, NYNRIN, RUNX1T1, SPATA18, HMG20A, TMEM231, NAA38, AIG1, NUDT5, USP11, ABAT, IVD, FBXO36, LARGE2, DENND2A, SLC35A3, TSNAXIP1, CASTOR1, SLC11A2, CDO1, FARP2, SPEF1, INSRR, CFAP45, KIF6, TAL1, RARG, TTC21A, PFKFB2, PPM1N, PEF1, DRC11, BARD1, AGFG2, RNASEH2A, CENPM, KCNIP3, CNTNAP1, SRRT, EXO1, FAM216B, CHST1, NRM, BAIAP2, TMOD2, YDJC, ADD3, CCDC78, DRC9, GNL1, ITGBL1, CCDC13, CALR3, SASH1, ZDHHC1, HDAC10, ITGB8, ADAT2, MGAT5, DSCC1, HYCC1, JAZF1, RCAN2, CPN1, ALS2, ARMC6, CASKIN2, TRPM3, BCL9L, HLF, DCDC1, HMGN1, LHB, CAPS, MDH1B, ADGRD1, GGT6, FBXO17, THBS3, CHAC2, ID4, DKC1, SLC7A4, MPPED2, FGF10, NDUFA11, DRC4, SYT5, PGM5, ARHGEF3, ZMYND10, ESRP1, HDAC4, ARL2, FGFR3, STRBP, TEC, BORA, TGM2, PCCB, PIK3R1, EPHA7, HOXB9, PROB1, JAK3, DNAI3, EOGT, DNAI1, TOX, SPATS1, DNAH9, NIPSNAP3A, FDFT1, SAXO2, PALS1, ANAPC13, PLPPR1, NUDT16, RAD51D, MAGOHB, LRRC10B, ABHD11, DHODH, STXBP1, FOXJ1, ODAD4, RALGPS1, AK7, WIF1, CDC14A, RHOJ, HSD17B13, SACK1B, TGFBR3, ELMO3, PPP1R16B, LRRC51, GGT1, CYP2B6, MCM6, RAC3, PARVA, CHDH, CDIN1, PTMS, FKBP4, UBTF, ROPN1L, KCNN2, COL1A2, CRY2, HOXC6, CHRNB1, RIBC2, OSCP1, DPH5, RXRG, EID1, LRRC1, PCNA

Column: 41598_2021_97319_MOESM15_ESM.xlsx-miranda_output-Unnamed_12
Caption: biological connection between mb-modules and non-preserved Rb-modules, the target prediction was performed (Supplementary File **S15**)  Supplementary File S15
Genes (1008): JAG1, ITGAL, VAT1, CLUH, B4GALT7, SLA, FOXP1, C1QTNF1, C1QA, FBN2, SLC6A17, NPHS1, ABHD12, CDKN1A, STK38, FRMD6, SCN5A, GMIP, MAPKAPK3, SLC20A1, TNFSF12, BMP1, TANGO2, TAFA5, PRKCH, HEATR3, CLDND1, STARD13, SLC75A1, MAD1L1, NCSTN, SLC25A51, GNPDA1, AMOTL2, AHR, ANKS3, PFKFB4, NR2C2AP, DPYSL2, RNF41, ECE2, FAM222B, HEBP1, STX17, KLHL29, KLHL6, DSEL, SERPINB1, CASP3, LGALS8, USP14, BLVRA, PDLIM5, WNT4, MLXIP, TAGLN2, MFGE8, PIGY, M6PR, NUS1, KLK10, ITGB5, CISD2, HYOU1, CD99, DTX2, MAN2B1, FCGR2A, FRMD4A, PID1, STX2, PTGS2, ZBTB7A, OPRD1, TLCD3A, CD14, ERAP2, DIP2B, VWA5A, DELE1, GLCE, FGD3, UBAP1, LRP12, LACTB, ICAM1, RRM2, LEMD2, LGMN, CACNB3, ARSJ, RHOG, GRB10, RCAN1, PDIA4, MMD, SERPINE1, BCL6, ADAMTS14, PLOD1, BMF, TRAF1, TFAP2C, ZFAND2A, MMP3, RAB11B, GPRC5C, ATF3, BHLHE40, CTNS, CDH3, EDEM2, GCC2, MYD88, OSER1, CD36, RIN2, GNG7, RHBDD1, SLC35C1, SNX20, GAA, INHBA, TRAK1, ZNF787, PLAGL1, PHAF1, SLC39A1, VWCE, BIN3, ACP2, ARRDC2, GPR68, DNASE1L3, ECM1, MXRA8, GPR153, LAT2, SLC35F6, KRCC1, STK24, DCN, UBASH3B, SDF2L1, SNAI1, GTF2F2, SYN1, RASD1, PLA2G15, CPAMD8, PFKL, CNKSR3, RUNX3, SIPA1L2, CDC50A, RPH3AL, DNASE1L1, PUDP, ENTPD4, PIM1, GPR87, BRINP1, TMEM185B, ARID5A, NSF, CYP4V2, GPC1, TNFSF11, CSNK1G2, CARD6, SUSD6, CAMK2N1, EVI5L, EHD3, PLXNA1, PGPEP1, MSN, ST3GAL3, PI4K2B, MAN2A1, STAT6, SLC7A8, LCP1, SH3BP1, FNIP2, NOD1, PRR13, ITSN1, C4A, SOAT1, PTTG1IP, PON2, TMBIM4, ATP6AP2, THOC6, HAS2, SNX30, ATP6V1B2, LOXL3, MYO9B, TTC7A, SLC71A2, SMIM13, IL21R, PHLDB3, CYP7B1, LPCAT1, ACER3, MED16, ASRGL1, DENND1A, CS, ORAI3, NOTCH1, CLCN7, FOXRED1, CCDC86, CRHBP, TGM1, PCTP, DTX4, FAM111B, SNX29, PARVG, TRPA1, SLC25A25, FKBP2, SMG9, KLF6, RASSF1, EML2, PPT1, SYNE3, SIDT2, DDX41, B4GALT1, CACFD1, LIMK1, LFNG, NEU1, DNAJC21, LAMC1, SELENOT, IPO9, TNFSF8, PIK3R5, CD2AP, GSTO1, RND1, DUSP5, WIPF1, DOCK8, SURF4, ACSL1, SH3RF3, UBL3, P2RX4, FAM78A, TRAFD1, TNFAIP2, UCP2, TRIM25, CD55, DPYSL4, HCLS1, FURIN, PDIA3, PTGER2, ELOVL4, ABR, DSG3, LIPA, PLTP, PKMYT1, ARHGAP28, SGPP1, FARP1, WASHC5, SEC61A1, PGRMC2, MIMS2, FKBP10, CD276, STC2, TYROBP, SLC16A2, NIPAL4, NADK, RALGAPA2, FLT1, ARRDC3, TBC1D12, CLEC4G, RNF157, SRPRA, CD9, ACTR2, CNPY3, CPNE2, FAT1, HM13, WDR45, PRRX2, TFR2, DLL1, NHLRC3, BAK1, FAM110B, EEPD1, ITPRIP, HTRA1, FERMT3, C2CD2L, ABCA5, CHRM1, CEMIP2, FAM89A, HIVEP3, GNLY, SGCA, KCTD5, UBE2QL1, MT2A, LHFPL2, CBLB, SPI1, RNF121, ARPC5, MSC, RNASET2, SNX24, PINK1, NTN1, STRN, EGR3, EEF1AKMT3, RXRA, MS4A3, SPSB1, RNPEPL1, HEBP2, UNC119, SLC52A2, IRAK1, MANF, PLEKHB2, IER3IP1, NCKAP5L, SGK1, YIF1A, ELF4, LRPAP1, SCARB1, BATF, AK4, SLC43A2, SIPA1, FNDC3B, TRAF3, IFITM1, IRF2, ATP12A, TSPAN17, STOM, NCKIPSD, SEMA6B, LGALS3BP, EDEM1, TMEM229B, C1QL2, FBXO8, DAPK1, PRELID3B, IL15RA, GCNT4, XIRP1, GOLGA7B, SLC38A7, FKBP1B, TGFB3, PKIA, DPM2, SDK1, CORO7, RASGRP4, NT5E, VPS37B, NPTX1, MGAT1, MIDN, CDH13, PSMD2, DHRS9, ST3GAL6, UBTD1, TMEM50A, ITGB2, MST1R, ZMIZ2, COL8A2, GAS7, BIN2, GRK3, CEP170, NFKBIE, TNK2, LAPTM5, ARPC4, ETV5, GRINA, BYSL, PLD3, BDKRB2, OTULIN, ETV6, FOSL2, BATF2, P3H3, SLCO2B1, TMEM86A, SLC49A4, CTSZ, CRIM1, PCSK7, ETS2, STK10, BMP2K, PAQR5, ITPKC, TMEM63B, CD47, CLIP3, ISM1, IFITM3, FCGRT, RFT1, TMCC1, SPRED2, TPM4, SIX3, TBL1X, ANKLE1, FLOT2, ASPA, RITA1, CD300E, CCDC137, DPY19L1, ENG, TRAPPC11, EHD4, NAGA, SLC13A3, ADTRP, PXK, ATF6, FRMD3, TAPBP, PHC2, MDFIC2, GPATCH3, ARHGAP18, F2RL2, SH3BP4, AXL, CD300A, EIF2AK2, STARD8, TMEM63A, ARID3B, TMED9, MOB3A, FOXF1, EPHA2, UBXN6, NR5A2, SBNO2, LTBP2, NEURL1, SULT1B1, MTFR1, RNF122, TP53INP2, CPLX1, IFI35, NPLOC4, MTHFS, MCL1, LAMP2, WDR45B, XKRX, RSPRY1, GNL2, B4GALT5, FCN1, LRRC55, CYB561A3, LPCAT2, B3GAT3, NID1, PAMR1, RAB15, ZCCHC24, KPNA3, IKBKE, CEBPD, CNNM2, HEYL, IL18R1, SLC48A1, SCAMP5, TSC22D4, PDE4C, TRIM16, PDGFRA, TMEM268, EIF4A1, GAS2L1, TPCN2, MYH9, GPR157, UAP1L1, TMED1, STAT3, ATG16L2, ACTR1B, RPS6KA4, ZMIZ1, TSPAN11, STARD5, TRIM36, FAM167A, MDFIC, MLXIPL, FANCA, MAN1A1, NPR3, ASF1B, PTGER4, MMP1, PSTPIP1, SHISA5, FRMD8, MARCKSL1, VDAC1, RABGEF1, IGFBPL1, SCIN, THY1, ADAM8, LRP10, ARHGEF1, AP2A2, CYBA, MAN2A2, AMPD2, WWC3, DAGLB, CNDP2, MCFD2, MARK4, PRKCQ, CLCF1, SCARF2, NCF2, RPS6KA2, AGTRAP, GATB, PPM1F, LYPD1, RBBP8, SLC43A1, NYX, SNX22, BZW1, CNPY4, SLC37A2, ARSA, CSNK1E, FNDC5, GJB2, STEAP3, SIK2, SRGAP2, CTSA, NECTIN2, SEC14L1, AFAP1, TMEM151A, FOSL1, RAP2B, PIK3CD, NTN4, TBC1D2B, UNC5B, TMEM33, NPC1, TMBIM6, UBAC1, PVR, RGS1, ENC1, NDE1, B3GNT7, GOLGA5, PGGHG, STAT2, ABI3, BRPF3, LYPD3, GK, EDEM3, TOLLIP, NOX4, MBOAT7, ZNRF1, MANBA, EBF4, IER2, SEC14L2, ADM, THBS2, TMEM140, PELI3, WDR81, IRF1, GPX3, MICU2, PLA2R1, FOS, INA, MMP14, SH3RF1, STK4, MAPRE2, KCNQ1, TRIB3, CREG1, PSPH, CACHD1, S100A14, UNC93B1, TMEM156, GUCD1, CD46, PEA15, ABCD1, JPT1, CPNE8, CD1D, BIN1, RBMS2, AP1B1, PGAM1, PRKCD, HMOX1, STT3B, RAB20, CEND1, IFNAR1, RGL1, PLEKHG3, GALNT14, RAB3D, ITGA11, ORAI2, B4GALT6, DDX21, NRP1, NFATC1, GRK5, LYSET, PTPRE, KIF3C, IGFBP4, TNFSF18, CREB3L2, BIRC3, BICC1, SLC38A2, SIRPA, FMNL3, MAFF, ARSI, RALGDS, CX3CL1, ASB9, IFNGR1, KHDRBS3, WDR75, TTC1, MYO1F, LOXL1, PLCB2, SPECC1L, FAM110A, CNTFR, CXCL9, IL10RA, JAM3, PLEKHM1, SLC2A8, ACBD3, CLIP2, FKBP11, SLC38A12, KANSL3, DAPK3, MMP19, PPP3R1, SLC2A3, ANKRD1, ADARB2, GRB2, PHLPP1, MAP2K1, ITGB1, F3, TRIB1, NCF1, KIFC3, EFEMP2, FADD, PHACTR1, AMDHD2, CDON, NEK6, GADD45B, TPP1, GAN, SLC25A20, SIRT2, RCN3, UBAP2, ESRRA, CDC42EP1, IDE, NAT1, CCL26, EIF5, ZMAT4, RAB7B, PMM2, LRP3, ARL11, NRN1, LITAF, SLC29A3, ZFP36L1, ZSWIM4, CRYL1, MFSD11, FGB, TPD52, SLC15A4, GNPTAB, TPST2, SERINC3, ZFYVE26, BASP1, EFNA4, MRPL33, PEX19, IFNAR2, PLEKHO1, APH1A, CAP1, SEC61A2, GGCX, PXDN, SNX18, CSF1, STC1, RASGRF1, RNF126, TGFBI, CPM, PARVB, SAR1B, ADGRA1, KCTD10, RHOBTB2, PEX11A, PRF1, CALR, REXO4, PGS1, ASAH1, CYBC1, IMPA2, NOCT, EMP1, GDPD5, SFMBT2, PI4K2A, GOLGA3, NLRP1, SELPLG, SDC3, ZDHHC7, CDHR1, GALNS, ADCY7, SCPEP1, SEPTIN11, PLOD3, SPPL2A, HPS4, SDC4, PLIN2, FCGR1A, HAPLN3, TNFRSF12A, KDELR2, FGF2, TFRC, PLEKHO2, UBC, C5AR1, AOAH, ZFP36L2, TMEM176B, RAB31, IFFO1, ADAMTSL5, PRND, EBI3, PLEKHA1, SLC41A1, DECR2, LYPLA2, PPARD, ARHGAP17, GAS2L3, HCN2, OASL, PFKFB3, VPS41, DOK1, SNX27, FAM20C, CYB5R1, PDE4A, IL10RB, STAC, CLPTM1, ATP6V1D, FBXO45, NOP10, TMEM259, CELSR3, DGAT1, ACKR1, MMP17, IL34, SLC1A5, DRAM2, E2F3, RHOQ, PARN, IL10, PAOX, PLA2G4A, PLCL2, TSLIG3A, ARHGDIA, C1QTNF6, SLC37A3, PLEKHM2, CAMK2D, CTSC, SERP1, PTPN1, ADAM10, PTPN9, QSOX2, PRDM1, PEG3, NCKAP1L, FGR, KLK1, TMBIM1, DENND3, SZRD1, CACNG7, GZMB, GPR143, ETF1, TOR1AIP2, PAQR3, SLC10A3, PDGFRB, TRANK1, PSAP, CXCL10, STK40, PPP1R18, RAB32, CD83, CTSB, HRH3, GPR137B, CHP2, PLAU, RBM47, FSCN1, RAPGEF4, IER3, RAB5C, WDR91, BCL10, MAF, TYRO3, ACTR1A, YPEL4, DRAM1, SNX25, CEP89, TRIM62, CYP26B1, LRIF1, TWSG1, GNS, GGA2, RNFT1, PTP4A1, MAST3, BCAR1, PDPN, MRAS, RPS6KA1, BANK1, SLC17A7, ITGB3, EGR1, GREM1, INPP5D, CALCRL, C1R, C5AR2, TGFBR2, GNA15, PFKP, PSEN2, FBXO7, UBALD1, CORO1C, RAB7A, LIMS1, HS6ST1, SAMD4B, SLC66A2, GJA5, IRF5, GTPBP2, WLS, REEP5, TAX1BP3, PTAFR, SLC6A6, SHC1, MDM2, SMAD7, RRAGC, TXNDC5, ABCB8, LY86, TLE3, CYRIB, GPRC5A, PDGFB, ERAP1, DKK3, GPR35, SERTAD1, KCNK17, LIMA1, SLC16A3, UBE2W, PRPS1, SLC26A6, LDHA, B4GALT3, PGLYRP2, CLRN3, KLRG1, PPP1R9B, PXDC1, HDAC5, CLN8, TMEM198, FBLN5, AAGAB, CD302, ZNF106, NTNG2, TRABD, IRF8, CCDC91, ACTN4, CDC42SE1, SLAMF8, ARHGAP4, CSF1R, DOCK4, NEDD4, SERPINB9, CSRNP1

Column: 41598_2021_97319_MOESM15_ESM.xlsx-RNAhybrid_output-Unnamed_2
Caption: biological connection between mb-modules and non-preserved Rb-modules, the target prediction was performed (Supplementary File **S15**)  Supplementary File S15
Genes (410): JAK3, ST7, SRPK3, ZDHHC1, DNAJB13, MB, STMND1, GLI1, OSCP1, UBTF, DYNLT5, SH2D3A, GNL1, PSAT1, ID1, CHRNB1, RBBP8NL, GGT6, ATP5MC1, AIFM3, IGFBP6, RXRG, SERPINA5, SPSB3, STK33, HMG20A, GSTM1, RSPH10B, DOLPP1, LRRC46, CLXN, ANP32A, SLC19A1, LRRC10B, NYNRIN, ADIRF, CYP2B6, TKFC, MISP3, RAPGEF3, GP2, PRMT2, RIBC1, CFAP100, HIRIP3, CDC14A, NFATC4, CBX8, BAIAP2, CNTNAP1, HSD17B7, CHRND, DIPK1C, RCOR2, GNG10, RIBC2, GSTT4, AP3M2, CFAP119, APBB1, FAM216B, PACRGL, COMMD10, CIBAR2, RALGPS1, GPRC5B, RASIP1, ARHGDIG, AGFG2, CLDN10, FKBP4, NEFH, FZD2, TSNAXIP1, SHMT1, LRRC51, CCDC3, IFT46, GALNT16, MTMR11, LRRC1, USP11, RNASEH2A, DPF1, RANGRF, CCDC146, STXBP1, ISOC2, ROR2, RAD51D, B9D2, SPATA33, INSRR, IFT122, F11R, HDAC4, MFSD6L, QTMAN, CFAP57, AKR1B1, TRPM4, HIPK4, SPAG17, SLC6A20, HSD11B2, PFKFB2, ENTPD3, SDR16C5, KCNIP3, SCARA5, ORMDL3, NR0B1, ANKRD54, KCNJ8, RAC3, MPPED2, GNG3, ARL2, TP73, COMP, STAT5B, TP53I11, GGACT, PPARA, CDK18, GTPBP1, DRC11, SRRT, ELMO3, SREBF2, CACNB1, ENOX1, BORA, FBXO15, TMSB4X, RADX, NPM3, SFTA2, ADGRD1, CFAP77, LLGL2, OVOL1, BRAT1, SVOP, MAST4, HIF3A, DYNC1I1, DCUN1D2, PLA2G3, MBOAT2, JAG2, MCRS1, SPDEF, SLC25A12, RMI2, NKPD1, MVD, FAM234A, ABCB9, MARVELD1, SMIM5, RNFT2, TPPP3, CALM3, MAP1A, KIF6, ABHD1, NDN, TRAPPC6A, DRC7, DPYSL3, AGRN, DCDC1, BARD1, IHH, AK7, EBP, CASTOR1, RNF43, NEK11, TMEM177, CHST1, CERS4, TADA1, S100B, GZMB, ATP2A1, MYORG, FHAD1, CCDC13, PRXL2B, ARL4D, CHDH, PAX2, CFAP410, GSTT2, FAM117A, RASSF7, FGFR3, SPEF1, ESPNL, DNAAF19, THBS3, BCAS4, DNAI2, JAZF1, CPN1, FOXJ1, TPSB2, SNU13, KIAA2012, TRMT112, ATP2A3, DIPK1B, CACNA1D, TMC4, HOXC6, JAKMIP2, RTN4RL1, GSE1, ATP1B2, TAL1, DNAI1, MCC, ADAM15, VPS9D1, THEM6, ODAD3, IFT43, ESR2, LRATD1, TEKT2, PTCH2, TMEM163, DRC1, TMEM39B, DTYMK, THOP1, ANKRD65, SERPINB6, LAGE3, AGT, BRME1, TMEM266, LRAT, CHRDL1, HPN, LYRM9, NUDT1, CCDC78, HOXB8, LSM7, SOX17, ETNK2, ADGRB2, BEX5, CCDC61, PTMS, SAXO4, GLT8D1, GRTP1, SLC7A10, ABAT, PRSS16, STRA6, MORN5, CRABP1, LRRC23, CMBL, LZTFL1, IGSF11, SPACA9, HOXB4, CFAP61, TAMM41, NRM, ARMC6, KDF1, TRAPPC2, PLK1, OSR2, RHOJ, FDFT1, CELSR2, CUEDC1, FOXP3, PLAC9, IQCC, NDUFA11, CACNA1G, BCL9L, TGFBR3, SLC19A2, RSPH9, ERG28, NACC1, COPZ2, FANK1, CCNF, ACSM1, MPZ, CLEC11A, HLF, LARGE2, TBX6, ABHD11, TBC1D30, DKC1, CASKIN2, PEF1, GRB7, TCF21, EFCAB10, HDAC10, ENPP1, HOXB9, DVL2, FBXO17, NUDT16, SEC14L4, CDC42EP4, DNAAF1, SCN1B, IVD, SLC27A3, GCAT, MAPK15, SYTL1, POLD1, CAMSAP3, KCNMA1, CCDC188, EXTL1, LRRC36, TBXA2R, DCDC2B, DBI, TUBB4B, LSS, POLR1H, HEPACAM, GSTA4, SLC25A13, THSD1, CDO1, CBX6, SLC6A1, PRR7, SLC7A4, GRIK1, ARHGEF15, PI15, PGM5, PTCH1, LYNX1, TMEM150C, SLC6A16, COX7A1, GGT1, FAM81B, PHGDH, TMEM231, SEMA3C, RAB36, YDJC, CACNA2D2, CKB, DHCR7, GPT2, NOTCH3, DACT2, ARMH1, RGS6, TGM2, DHRS13, CYB561, PRC1, SPDYC, TECR, NECAB3, IGF2, C1QL1, CLIC1, SASH1, CAPS, TSPAN7, POLR1C, CCDC157, OSR1, CRY2, DRC4, CFAP45, FARP2, CRCP, CYP39A1, CAPN10, ARMC9, NPY, ADCY5, RASEF, DENND2A, RARG, DHODH, ERICH2, CELF6, PROB1, TM7SF2, STARD10, ITGBL1, SYBU

Column: 41598_2021_97319_MOESM15_ESM.xlsx-RNAhybrid_output-Unnamed_7
Caption: biological connection between mb-modules and non-preserved Rb-modules, the target prediction was performed (Supplementary File **S15**)  Supplementary File S15
Genes (396): PLK1, FGFR3, LAGE3, RNFT2, HBQ1, IHH, RASIP1, CELSR2, DRC3, TP53I11, TUBB4B, NDUFA11, STMND1, SLC27A3, ESPNL, CHST1, THOP1, SPEF1, GCAT, ERICH2, F11R, DNAI2, CHRNB1, CHRND, CDC14A, IQCC, GP2, NTF4, PRXL2B, TTC21A, SYBU, RCOR2, SLC6A1, RASSF7, MYORG, CAPS, ETNK2, FANK1, BRAT1, THEM6, PCNA, SREBF2, KIF6, FOXA2, RIBC1, FDFT1, IAH1, LYRM9, CRABP1, UBIAD1, NEFH, DLX6, TECR, SPSB3, GGT1, ANKRD65, GLI3, FUT1, LYNX1, CFAP119, RSPH1, CCDC89, TMC4, TAL1, MGAT5, ROPN1L, STRA6, CASTOR1, CRYBG2, FARP2, ESR2, GGT6, DTYMK, RGS6, FOXJ1, RIBC2, CRYM, PEF1, CBX8, OSCP1, SNU13, SCN2A, TMED6, SMIM5, SDR16C5, TPSB2, DRC1, ENOX1, RAB36, CACNA1D, TMEM151B, SLC19A1, NXN, GRTP1, MCC, TSNAXIP1, NPTXR, CDK18, FAM234A, GSTT2, LARGE2, PPP1R16B, RAPGEF3, GZMB, CHRDL1, SLC6A20, SPATA33, TGM2, B9D2, SYTL1, LSM7, HOXB4, CYB561, GASK1B, MAPK15, NFATC4, TAMM41, CNTNAP1, CLEC11A, DPYSL3, SPC24, APBB1, LRRC10B, KDF1, PTMS, ID1, NUDT1, SCG5, HDAC4, AIFM3, FAM171B, CDHR3, ARMC9, SFTA2, CKB, TBXA2R, MISP3, GLI1, CERS4, LSS, ECH1, CAPN5, ADIRF, OVOL1, HIRIP3, DKC1, ZMYND10, TDRKH, TAT, RNASEH2C, SVOP, ATP1B2, EPHX2, BCL9L, CFAP206, CAPN10, CYP2B6, SLC7A10, DHDH, EDN3, PDXP, TEKT2, STXBP1, S100B, B3GNT3, TBX6, HOXB8, CDC42EP4, RANGRF, PLAC9, NKPD1, C1QL1, RASEF, AGRN, CCDC78, SORBS2, DIPK1B, FAM117A, NECAB3, CFAP77, LRRC46, SPAG17, VPS9D1, DPF1, ADAM15, TP73, GNL1, PBX3, CBX6, FZD2, ZNF423, NSG1, SCN1B, DNAH9, UBTF, CYP4B1, EBP, MB, SRPK3, BAIAP2, DHODH, CMBL, HOXC6, GRB7, SCN2B, ARMC6, WNT2B, POLR1C, LHB, HOXA7, CCDC13, ALAD, GSTA4, DCUN1D2, DACT2, LLGL2, CCDC180, RFC2, IFT46, AP3M2, MTMR11, AK7, GSE1, CFAP126, NDN, THSD1, GNG3, BEX5, JAK3, ATP2A1, EXTL1, GALNT16, SLC7A4, DVL2, HIF3A, ZDHHC1, AIG1, TM7SF2, RNASEH2A, GRIK1, KCNIP3, GSTM3, LRRC23, MFSD6L, DNAJB13, ATP2A3, CAPSL, CENPM, BARX2, PRR7, GSTT4, GNAO1, DYNLRB2, PPP1R1B, MAP1A, RBBP8NL, OSR1, FBXO17, BRME1, TRPM4, LRRC1, SCARA5, SOX17, TMEM88, BCAS4, BORA, CCDC39, CDIN1, TEC, CBS, JAG2, USHBP1, ARMH1, HDAC10, NPM3, RUVBL2, CYP39A1, USP11, CRY2, ABLIM2, CCDC61, MCRS1, ANKRD54, MCM6, CHDH, ID4, RXRG, MCOLN3, NAA38, TCF21, BARD1, AGT, SRRT, FKBP4, CCDC3, INSRR, WWP2, COPZ2, AGFG2, GPT2, TKFC, LRRC36, IGFBP6, DRC4, NYNRIN, GSTM1, STAT5B, RMI2, CFAP70, DBI, YDJC, SPDEF, TMEM231, COX7A1, PENK, HPN, TRAPPC6A, CACNA2D2, WIF1, DNAAF1, CELF6, COMP, TNMD, NOTCH3, CACNB1, CUEDC1, HEPACAM, DOLPP1, DCDC2B, NACC1, EPHA7, ADCY5, MAST4, DZANK1, SAXO4, SPDYC, CLDN1, CCDC157, IGF2, ADGRB2, MVD, CACNA1G, PI15, MSH6, ST7, NPY, TRAPPC2, PHKA1, TTLL10, ARHGDIG, SPACA9, DENND2A, ABCB9, TMEM150C, MARVELD1, STARD10, TMEM177, RSPH9, CFAP100, GTPBP1, TGFBR3, PHGDH, PALS1, CCNF, ODAD4, DCAKD, RARG, FBXO15, ADAMTS12, ABHD11, ENTPD3, POLR1H, CLXN, STARD7, TTLL9, TMEM266, NRM, LRAT, CCDC188, ILKAP, PAX2, TMEM163, TUBG1, CAMSAP3, ODAD3, PLA2G3, RTN4RL1, CALM3, HOXB7, DNMBP, RAD51D, ABAT, LRATD1, FNTB, RAC3, RNF43

Column: 41598_2021_97319_MOESM15_ESM.xlsx-RNAhybrid_output-Unnamed_12
Caption: biological connection between mb-modules and non-preserved Rb-modules, the target prediction was performed (Supplementary File **S15**)  Supplementary File S15
Genes (328): ARSI, UBTD1, NEU1, TAMALIN, AFAP1, USF2, C1S, FNIP2, STARD8, RTN2, TNIP2, XKRX, EML2, PCSK1N, EEPD1, GRB2, EBF4, RRAD, FANCA, B4GALT7, LRRC25, AMDHD2, ESRRA, PGS1, SEMA6B, COL8A2, AP2S1, ORAI2, GPX3, MFGE8, PPFIA1, ARHGDIA, ALG5, MAN1B1, PLEKHA1, TMEM198, SUSD6, SLC25A30, GATB, SLC31A2, WNT6, TAGLN2, ATP6V1D, MTHFD2, FKBP1B, GJA4, FRMD8, PRPS1, SPTAN1, PHLPP1, ATG16L2, PCSK7, AP1B1, DENND3, PGGHG, RPH3AL, MMP2, CDC42SE1, CYB561A3, WDR45, TPT1, PARVG, PPP1R37, VWCE, RPS6KA4, WASHC4, VPS37B, RELB, SBNO2, DECR2, LAYN, ITGB2, BIN1, CTSB, MARCKSL1, SCAMP5, RASSF1, CELSR3, NTN1, PSMD11, TMEM54, GPR157, GAB2, MAD1L1, IL34, PLEKHM1, CHAF1B, NUDCD1, FAM222B, GIMAP8, ADGRA1, CORO1C, TMEM86A, PIH1D1, GNG7, JUNB, B3GNT7, CD276, NCSTN, MAFF, OSER1, IMPA2, SPI1, TRABD, F8, VWC2, MMP17, GPRC5C, NAGA, DOK1, PSTPIP1, MYO9B, SLC16A2, SLC39A7, PIK3R5, RFT1, SLC66A2, FOLR2, F2RL3, GPX4, VWA5A, VSIR, PTPN1, GZMB, IFNGR1, CEBPD, NFKB2, FAT1, TSPAN4, COLGALT1, SDC3, GAPDH, PSMD8, LRPAP1, ACADVL, RAB24, TRAF1, TNFAIP2, LAMTOR2, PGM2L1, AATF, DUSP26, IL21R, UBC, TMEM120A, SIPA1, ABI3, LMO4, USP30, ABCB8, SNX1, IRAK1, MGLL, FCRL1, PLCL2, ARHGEF1, CLCN7, CNPY4, C1QTNF6, STEAP3, SOD2, UPP1, SLC16A3, PLEKHM2, GPX1, BMP1, IFITM3, ANXA2, CLPTM1, EPHA2, ARL8A, CHPF2, CRELD1, HSPA8, LRP10, GABPA, DDX41, S100A3, BCAP31, GTPBP2, FMNL3, GDPD5, SERTAD1, MRPL33, ACTN4, KLF9, SLC15A3, PFKFB4, IFITM10, UNC119, ARRDC2, ART3, SCN5A, CYBA, TNFRSF11A, SHISA5, TLE6, N4BP3, LEMD2, WFS1, CD40, MEF2D, HSPA12A, IL10, PLOD1, PDIA4, TIFAB, DTX2, MICALL2, CES2, LRP3, HAUS7, TANGO2, SBF2, TSPO, RAB7A, IFNAR2, PSMD2, DPP7, YIF1B, NUAK1, HAVCR2, CTSF, CDHR1, GUCD1, GJA5, TPI1, ARHGAP25, FURIN, DUSP4, CCDC86, ZBTB7A, KIAA1755, RXRA, RMDN1, FKBP2, FGR, FBXW2, OOEP, TGM1, FAM110A, SH3BP1, SLC10A3, NT5E, ORAI3, CIITA, TMEM61, ATG2A, STK10, PLD3, ETS2, ARID5A, TMED9, ZNF787, NFKB1, DGAT1, CNTFR, VWF, SGCA, CARD6, BAX, OPRD1, GPR87, CD300H, FBLN7, RGCC, HDDC2, RASGRF1, TUBB3, AMOTL2, MT2A, AP2A2, CLIP2, GALNT14, SERPINH1, CISH, TGFBI, CD9, CCND1, EGR1, AXL, TNFRSF12A, GPC1, TNK2, RNF126, YIF1A, HPS4, TBXAS1, RBMS2, BCAR1, CASP3, KCNQ1, STX17, TMEM204, STAB1, TH, ZFAND2A, LAT2, ATF3, TRANK1, TSPAN17, MST1R, DAPK3, GUSB, EFEMP2, APOE, GAS2L1, WLS, BATF, CD46, UAP1L1, NTN4, IL4R, DOCK8, S100A11, PSMB10, SHISA4, DENND1A, GNA15, SZRD1, HCK, APH1A, ARHGAP4, NCF4, NQO2, SEMA7A, CTSZ, C1QTNF5

Column: 41598_2021_97319_MOESM15_ESM.xlsx-RNA22_output-Unnamed_2
Caption: biological connection between mb-modules and non-preserved Rb-modules, the target prediction was performed (Supplementary File **S15**)  Supplementary File S15
Genes (647): WWP2, ESR2, MB, DNAAF19, CYP39A1, PLPPR1, RUNX1T1, IFT70A, OSR1, PGM5, NECAB3, GNL1, POLR1C, QTMAN, GBP4, ENOX1, SCN2B, LYNX1, DTYMK, TBXA2R, CLDN10, FHAD1, PPP1R16B, CFAP57, LRRC51, SLC19A1, ATP2A3, TMEM35A, HOXC6, STXBP1, ARMC6, TMEM231, SLC35A1, HMGN5, RECK, SLC20A2, CHAC2, CACNB1, TEC, DMGDH, DRC7, GZMB, AIG1, COMP, PBX3, SERPINA5, AK7, TRPM4, TMOD2, JAK3, SPAG17, HSD17B13, AQP4, POLR1H, SCRN1, NUDT1, EOGT, COPZ2, PRMT2, FARP2, CHODL, PI15, SLC1A1, CFAP61, PRR15L, NTF3, SPC24, SASH1, KCNIP4, DPF1, SLC19A2, PTCH2, CYP4B1, LAGE3, LRRC36, NME9, STRBP, ROR2, HOXB9, RNASEH2C, ST7, UBTF, INSRR, NEK4, CDHR3, SMIM10, TMEM266, BCAS4, ROBO1, TMEM39B, CAPN5, NIPSNAP3A, NPM3, CRY1, RSPH9, HIF3A, PALS1, PSAT1, SERTAD2, ANAPC13, CDIN1, CELSR2, RBBP8NL, GOLPH3L, PPM1K, DYNC1I1, ADAMTS12, STARD7, BCHE, FZD2, DKC1, HIRIP3, EDN3, DCUN1D2, HDAC10, B3GNT3, TGFBR3, HPN, RGS6, AGFG2, HMGN1, SORBS2, SLC7A4, THEM6, ITPR2, NKPD1, CHDH, RAB36, GPT2, FAM216B, SLC6A1, EBP, IAH1, GSTA4, HMG20A, GSTM1, KCNMA1, SLC6A20, NDUFAF5, CORO2B, STMND1, LNX2, ANKRD54, OSR2, NUDT5, ITGB8, CCDC3, CPN1, DACT2, ANP32E, DLX5, LSS, TMEM102, DCDC2B, ADGRD1, RMI2, GLT8D1, MAOA, CAPN10, TM7SF2, MARVELD1, RCAN2, RNF43, DNAI2, ATP2A1, ABAT, EPHX2, BORA, TTLL9, SACK1B, CALM3, NOTCH3, RIBC2, ITPRID2, DIPK1C, MSX1, ZMYND12, CACNA1G, AMACR, NACC1, ID4, ODAD4, TBX6, KDF1, IVD, SLC25A13, TUBB4B, KANK2, RADX, ELMO3, NPTXR, SAMD15, SAXO4, MAST4, ARMC2, GSTT4, DYDC2, PKP2, GASK1B, CBS, CACNA2D2, HSD11B2, STK33, QPCT, SH3BGRL2, MNS1, GSE1, ERICH2, GTPBP1, SYT5, CKB, TUBG1, CUEDC1, KIF6, CBX6, RAC3, NSG1, RFC2, GNG3, AKR1B1, ERG28, SLC35F3, ARMH1, TMEM177, MAP3K7CL, GLI1, MAPK15, PEF1, SAXO2, MORN5, PIK3R1, CDO1, IGSF11, PARVA, LSM5, PLPPR5, RXRG, CCNF, LRRC23, ARL2, RAPGEF3, FDFT1, ARHGDIG, ETNK2, SCN1B, AGRN, DHODH, MYO5C, ESRP1, TRPM3, DNAI4, TDRKH, CHN1, FOXA2, DRC10, YDJC, MPZL3, CDK18, MISP3, SLC35A3, CENPM, GALNT16, LRRC46, TTC21A, SVOP, ZHX1, PPM1N, ADAM15, HOXB7, ANKRD66, GGACT, IGFBP6, SPATA33, MDH1B, SOBP, WDR17, TRAPPC2, CFAP77, DBI, TMSB4X, CERS4, FAM81B, SCARA5, MTHFD2L, RCOR2, BLOC1S6, FGFR3, DENND2A, CBX8, STRA6, TRAPPC6A, GPHN, KIAA2012, RANGRF, DNAI3, ERP29, SH2D3A, BMAL1, CFAP144, CHMP4C, NXN, COX11, GRB7, COMMD10, GLI3, TBC1D30, IQCC, KCNJ8, SLC60A1, CETN2, PTGR2, GCAT, MGAT5, DRC11, DNAI1, RPA3, ZCCHC3, LARGE2, FOXJ1, USHBP1, MTMR11, FOXP3, NAA38, TEKT2, LRRC10B, TNFAIP8, SCG5, LRRC42, CALR3, OGN, CFAP157, ODAD3, GRIK1, MCC, SLX4IP, RAD51D, RTN4RL1, DHCR7, CRABP1, SLC6A16, PRSS16, CRY2, RARG, NXPE3, ARMC9, BARD1, ABHD11, TOX, MCOLN3, ADIRF, PRRG1, DYNLRB2, DOLPP1, PRR3, MMP16, LZTFL1, WNT2B, F11R, RASSF7, ORMDL3, ZDHHC13, LRATD1, B9D2, GLRB, SLC7A10, FAM171B, ABCB9, TPSB2, PPP1R1B, CCDC188, FKBP4, TP73, MSMO1, TSC22D1, RHOJ, FUT1, SLC25A12, TRIM2, NME5, BRAT1, C1QL1, SOX17, DAPP1, PCBD1, MVD, CFAP100, ZFAND4, C1QBP, SLC22A3, PFKFB2, DPH5, CCDC89, SPDYC, PTMS, FPGT, ZNF383, THOP1, TSPAN13, GRTP1, JAZF1, ABCD3, PTCH1, DHRS13, NR0B1, SCN2A, SYBU, TAL1, MACROH2A2, S100B, NRM, CELF6, SREBF2, EID1, FAM169A, TMEM88, DZANK1, COL1A2, ARMC3, CLXN, CLIC1, LYRM1, TP53I11, DPYSL3, RNF180, BAIAP2, LPCAT4, CCDC61, ESPNL, PCNA, CDC14A, TPST1, TCF21, MPZ, HOXB4, HSD17B7, ADCY5, CRYBG2, LLGL2, DVL2, CCDC157, PHYH, PRSS35, ABHD1, SHMT1, PCCB, FNTB, ENTPD3, FBXO17, CFAP45, SRPK3, CLEC11A, DIPK2A, IFT122, CSPG5, SRRT, CCDC13, DRC4, ATP5MC1, LONRF3, AGT, LRRC1, FGF10, ADGRB2, DRC1, LPAR4, GSTM3, CCDC40, AFAP1L1, CRYM, NFATC4, NTF4, NYNRIN, RUVBL2, CNTNAP1, SPEF1, LRAT, CDC42EP4, CFAP73, ADAT2, FAM13A, TMC4, EXTL1, ADAMTS19, RNF144B, TESK2, IHH, NEFH, MCRS1, PHKA1, STARD10, APBB1, CAPS, TMEM163, CHST1, SMIM5, CCDC39, TMEM150C, NPY, ARL4D, CHRDL1, KCNIP3, SEC14L4, TSPAN7, SPATS1, CFAP126, PENK, VWA7, ANP32A, MCM6, SLC11A2, DYNLT5, CYP2B6, FANK1, AIFM3, HOMER1, MSTN, STAT5B, CYB561, PPARA, ST8SIA4, CAMSAP3, TKFC, PDXP, SPATA6L, DNAAF1, CIBAR2, ENPP1, MAGOHB, THSD1, VPS9D1, XPO1, GINS3, GSTT2, LHB, PRR7, ECH1, DLX6, CCDC146, IGF2, PROB1, TAMM41, CALCOCO2, EXO1, ZMYND10, SPDEF, RALGPS1, GNAO1, RNASEH2A, PLK1, USP11, CFAP70, TADA1, GUCY1B1, KCNMB2, OVOL1, DNMBP, NDN, CHRNB1, NUDT16, ANKRD10, SERPINB6, SEC62, CMBL, ACSM1, SPACA9, DCAKD, THBS3, RNFT2, HPCAL4, CFAP119, IFT46, GNG10, CNTNAP4, ANKRD65, ARHGEF15, DIPK1B, METTL15, STYK1, TECR, ALS2, CRCP, TTLL10, ISOC2, MFSD6L, PAX2, ROPN1L, CCDC78, POLR3B, HEPACAM, BRME1, HIPK4, TUBG2, PACRGL, TGM2, ID1, FBXO36, MAP2K6, JAG2, TSGA10, CLDN1, PLAC9, TPPP3, MPPED2, HDAC4, CFAP410, GP2, AP3M2, TAT, MAP1A, HYCC1, NFIA, SPATA18, EFHC1, SPSB3, CACYBP, PHGDH, SFTA2, SNU13, CCDC181, ARHGEF3, OSGEP, CENPS, RASEF, ENO4, HOXB8, PRDX6, CASTOR1, FAM117A, SRPX, LSM7, KRT10, RWDD4, NEK11, PRC1, CFAP184, CASKIN2, LYRM9, TMEM151B, HLF, GGT6, PRDM6, KCNN2, PLA2G3, NXNL2, ZNF423, DCDC1, FAM234A
